Paper: PMC10527365
Gene lists read by software from the paper's tables and supplementary files (Rummagene). Names were converted to human gene symbols, whatever the organism studied; row order is not kept.

Column: v319.xml-Table_1-Unnamed_0
Genes (6): IGF1, IGFBP5, KLHL13, PTGS1, PTGS2, SFRP1
